Gene lists read by software from the paper's tables and supplementary files (Rummagene). Names were converted to human gene symbols, whatever the organism studied; row order is not kept.

Genes (5): C5 C2 PLEKHM1 ELSPBP1 DIO3
Column: main.nxml--Risk_Factor_2
Caption: the sequence of the risk factors was sorted according to the AMIV value. From **Table 10**  Sensitivity analysis results of BPNN modelA3B2C2C5D3E3E6E9E12

Paper: PMC10658285
